Paper: PMC3982140
Gene lists read by software from the paper's tables and supplementary files (Rummagene). Names were converted to human gene symbols, whatever the organism studied; row order is not kept.

Column: NIHMS57003-supplement-Supplementary_table_2.xlsx-All_genes_with_2_fold_change-SYMBOL
Caption: KS and mRNAs encoding inflammatory proteins were high (Fig. 5e, for complete list see **Supplementary Table 2**)
Genes (272): AAMDC, ABCD1, ACAA1, ACAA2, ACAD8, ACADM, ACAT2, ACO1, ACOT1, ACOT4, ACOX2, ACSBG1, ACSL1, ADGRV1, ADI1, AGTR1, ALOX15B, ANKRD26, APLNR, APOC1, APOD, ASCL2, ASIC2, ASIP, ASPM, ASRGL1, AWAT1, AWAT2, BCAT2, BCKDHB, BDKRB1, BPY2, C1orf53, C3, C6orf120, C9orf152, CA6, CAPN13, CCL18, CCL21, CCN1, CCN6, CD163, CDH19, CENPF, CEP290, CFAP107, CHGA, CHPF, CHRM1, CLYBL, COL3A1, COMP, CORIN, COXFA4L3, CPE, CRAT, CTHRC1, CYB5A, CYBRD1, CYP2C18, CYP2S1, CYP51A1, DBP, DCD, DDAH1, DDIT4, DGAT2L6, DHRS9, DKK1, DLL1, DNASE1L2, DOP1B, ECI2, ECRG4, EIF1AY, ELANE, ELOVL3, EMC2, ENPP5, EPHB1, FABP7, FADS1, FADS2, FAM3D, FBLN1, FBXW5, FCRLA, FDFT1, FERMT1, FGF11, FGFBP1, FHIT, FKBP5, FOXE1, FRMPD1, FTH1, FUCA2, FUT8, GAL, GCHFR, GET1, GIMAP7, GK, GLDC, GMNN, GPR15LG, GPX3, GRINA, GSTM1, GZMH, HDC, HERC5, HMGB2, HMGCS1, HMGCS2, HMGN5, HMMR, HOXB5, HSD11B1, HSD17B13, HSD3B1, IFI27, IFI44, IGDCC4, IGFL1, IL36G, IL36RN, ILDR1, INSIG1, ISL1, ISOC1, ITGA11, KCNJ13, KDELR3, KIF1A, KIF2C, KLF5, KREMEN2, KRT15, KRT9, LARP6, LARP7, LCE3D, LCE3E, LDHD, LEFTY2, LINGO2, LMO1, LPAR6, LPCAT3, LRP1B, MAOA, ME1, MERTK, MMP23B, MMRN1, MOGAT1, MPC2, MSMO1, MSRB1, MUC1, MUCL1, MVD, NEDD8, NLGN4Y, NPL, NQO2, NR4A2, NSDHL, OAF, ODF2L, OGN, OLAH, OTX1, PAFAH2, PARP14, PCCB, PCK2, PDCD4, PDZRN4, PFDN4, PFDN6, PIP, PKIB, PLA2G7, PLA2R1, PLIN2, PLPP1, PNLDC1, PNLIPRP3, PPIG, PRB2, PRDM8, PRG4, PTGES3, RARRES1, RASD1, RDH11, RDH16, RHOB, RMDN3, RNF128, RPS23, RPS4Y1, RPTN, SCGB1D2, SCGB2A2, SCGB3A1, SCRG1, SCUBE2, SDCBP, SDHD, SDSL, SEC14L4, SEC24D, SERINC2, SERPINA5, SFRP2, SH3YL1, SIAE, SLC25A17, SLC25A20, SLC25A34, SLC26A3, SLC27A5, SLC2A12, SLC35G1, SLC39A11, SLC39A8, SLITRK4, SOAT1, SOD2, SRD5A1, SRPX2, STX19, STXBP5, SURF6, SYNC, SYT8, TBC1D9, TCN1, TENT5C, TFF3, THOC3, THRSP, TIMP2, TLCD1, TLCD4, TMEM97, TMSB4Y, TMT1B, TNFAIP6, TPD52L1, TRIM10, TRIM15, TRPM1, TSPAN8, UBE4A, UBIAD1, UCHL1, UPB1, UPK1A, VPREB3, WEE1, WNT5A, WNT7A, XBP1, ZBED2, ZBED3, ZNF30, ZNF91

Column: NIHMS57003-supplement-Supplementary_table_2.xlsx-Wnt_signaling-SYMBOL
Caption: KS and mRNAs encoding inflammatory proteins were high (Fig. 5e, for complete list see **Supplementary Table 2**)
Genes (11): ASPM, CCN6, COMP, CORIN, CTHRC1, DKK1, KREMEN2, SDCBP, SFRP2, WNT5A, ZBED3

Column: NIHMS57003-supplement-Supplementary_table_2.xlsx-Inflammation_and_wound_healing-SYMBOL
Caption: KS and mRNAs encoding inflammatory proteins were high (Fig. 5e, for complete list see **Supplementary Table 2**)
Genes (20): BDKRB1, C3, CCL18, CCL21, CD163, COL3A1, DCD, ELANE, FGFBP1, GAL, GZMH, IFI27, IGFL1, IL36G, IL36RN, MERTK, MMRN1, TNFAIP6, UBE4A, XBP1

Column: NIHMS57003-supplement-Supplementary_table_2.xlsx-Proliferation_and_cell_cycle-SYMBOL
Caption: KS and mRNAs encoding inflammatory proteins were high (Fig. 5e, for complete list see **Supplementary Table 2**)
Genes (21): ALOX15B, CCN1, CENPF, CHRM1, DDIT4, FABP7, FHIT, FTH1, GMNN, HERC5, HMGB2, INSIG1, MUC1, OGN, PDCD4, PLPP1, PRG4, RARRES1, SCGB3A1, TMEM97, WEE1

Column: NIHMS57003-supplement-Supplementary_table_2.xlsx-Metabolism-SYMBOL
Caption: KS and mRNAs encoding inflammatory proteins were high (Fig. 5e, for complete list see **Supplementary Table 2**)
Genes (80): ABCD1, ACAA1, ACAA2, ACAD8, ACADM, ACAT2, ACO1, ACOT1, ACOT4, ACOX2, ACSL1, ADI1, APOC1, APOD, AWAT1, AWAT2, BCAT2, BCKDHB, CA6, CHPF, CPE, CRAT, CYB5A, CYP2C18, CYP2S1, CYP51A1, DGAT2L6, DHRS9, DNASE1L2, ECI2, ELOVL3, FADS1, FADS2, FBXW5, FDFT1, FUCA2, FUT8, GCHFR, GK, GLDC, GSTM1, HDC, HMGCS1, HMGCS2, HSD11B1, HSD17B13, HSD3B1, ISOC1, LDHD, LPCAT3, MAOA, ME1, MOGAT1, MSMO1, MUCL1, MVD, NEDD8, NPL, NSDHL, OLAH, PAFAH2, PCCB, PCK2, PFDN6, PLA2G7, PNLIPRP3, RDH16, RPS23, RPS4Y1, SDHD, SDSL, SLC25A17, SLC25A20, SLC27A5, SLC2A12, SOAT1, SRD5A1, THRSP, UBIAD1, UPB1
